Paper: PMC1414088
Gene lists read by software from the paper's tables and supplementary files (Rummagene). Names were converted to human gene symbols, whatever the organism studied; row order is not kept.

Column: gb-2005-6-12-r106.nxml--Gene_symbol_1
Caption: distinct HomoloGenes involved in 82 interactions. Amongst these observed high confidence pairwise interactions (Table **6**)  Human protein interaction predictions supported by redundant observations for homologous proteins in model organismsATPBD1BLOC391040COX5AAATFSLD5TRAPPC2UBE2IEPPB9LOC401076CGI-128ATPBD1CRPL23EIF2B1ATP6V0D1RBM8ANEDD8YEATS4RBX1GORASP2DGCR14
Genes (17): ACTG1 ARL1 BCCIP CIAO1 DMAP1 GPN1 IMPDH2 KCTD5 MAGOH MCEMP1 NACA NMD3 NOL10 PRPF6 SKP1 USO1 ZPR1

Column: gb-2005-6-12-r106.nxml--Gene_symbol_2
Genes (18): AATF ATP6V0D1 B9D1 CIAO2B COX5A EIF2B1 ESS2 GINS4 GORASP2 GPN2 GPN3 NEDD8 RBM8A RBX1 RPL23 TRAPPC2 UBE2I YEATS4
